Gene lists read by software from the paper's tables and supplementary files (Rummagene). Names were converted to human gene symbols, whatever the organism studied; row order is not kept.

Genes (5): BAG6 C6orf47 CLIC1 GPANK1 PRB3
Column: jm4c01956_si_002.xlsx-JF-10b-Library; jm4c01956_si_002.xlsx-JF-10c-Library

Paper: PMC11571107
